Paper: PMC3772080
Source: Rummagene, which extracts columns of genes from supplementary tables. Genes are given as human symbols even where the study used another organism, and not in the table's order.

Column: v1.xml-Table_1-Target
Genes (10): CCR1, CCR2, CCR3, CCR4, CCR5, CCR9, CXCR2, CXCR3, PTGDR2, S1PR1
